Gene lists read by software from the paper's tables and supplementary files (Rummagene). Names were converted to human gene symbols, whatever the organism studied; row order is not kept.

Genes (11): ACTR2 BCL9 CDC34 CDC42 CTNNB1 IL6 NOTCH1 PIM1 PSEN1 SUMO1 TDG
Column: 43141_2023_520_MOESM2_ESM.xlsx-Sheet1-node1; 43141_2023_520_MOESM2_ESM.xlsx-Sheet1-node2
Caption: Total RNA was extracted from treated and untreated cells (at three time points: 6, **1**)  Additional file 2: Functional PPI enrichments of the studied genes

Genes (28): APH1A BCL9 CDC42 CDC42EP3 CTNNA1 CTNNA2 CTNNB1 DDX39B DLL1 HIF1AN IL9 JAG2 MAML2 MAML3 NCSTN NOTCH1 NOTCH2 PARD6B PIM1 PSEN1 PSEN2 PSENEN RANGAP1 RBPJ SALL1 SOCS1 SOX1 SUMO1
Column: 43141_2023_520_MOESM1_ESM.xlsx-Supplementary_file_1-Gene_1
Caption: Types of interactions between studied genes are displayed in Fig. 2A, showing physical interaction (47.**1**)  Additional file 1: PPI prediction between PIM1 and the studied genes

Genes (23): ACTR2 APH1A BCL9 CDC42 CTNNA1 CTNNB1 DLL1 MAML2 MAML3 NCSTN NOTCH1 NOTCH2 PIM1 PSEN1 PSEN2 PSENEN RANGAP1 RBPJ SALL1 SOCS1 SOX1 SUMO1 TDG
Column: 43141_2023_520_MOESM1_ESM.xlsx-Supplementary_file_1-Gene_2
Caption: Types of interactions between studied genes are displayed in Fig. 2A, showing physical interaction (47.**1**)  Additional file 1: PPI prediction between PIM1 and the studied genes

Paper: PMC10200336
